Paper: PMC3361482
Gene lists read by software from the paper's tables and supplementary files (Rummagene). Names were converted to human gene symbols, whatever the organism studied; row order is not kept.

Column: 1471-2156-13-21-S3.XLS-Milk_Yield_Sires_SSR-Nearest_Gene
Caption: The use of a single SNP regression approach in a population of 49**3**  Additional file 3All Significant Associations. This file contains all significant SNPs detected across all the analyses in the sires and cows. Significant associations are presented separately for each analysis with separate worksheets for each trait  Click here for file
Genes (161): ABCB10, ADAM12, ADAMTS3, ADAMTSL1, ADAMTSL3, ADARB2, ADCY2, AGO2, AKAP3, ALAD, ALCAM, ALG5, ANKRD55, ANO10, ANXA1, APTX, ARHGAP21, ASTN2, BMP2, C6, C7, CAPSL, CDC42BPA, CDKAL1, CENPC, CMIP, COL11A1, COL22A1, CSMD2, CTNNA2, CTNND2, DAB1, DENND3, DGAT1, DMRTA1, DNAAF11, DOCK5, DPP10, ECI2, EDIL3, EDN2, EEF1D, EFR3A, EGFLAM, ENAH, FAM149A, FAT4, FCHSD2, FER1L6, FERMT1, FHIT, FKBP4, FUT9, GADL1, GFRA1, GML, GPAM, GPCPD1, GRIN2A, HAO1, HDDC2, IGFBP7, IMPG2, INSYN2A, IRX1, ISL1, ITGA9, KCNMA1, KHDRBS3, KIF2A, KLF6, KRT40, LARP4B, LIFR, LRRC32, LY6E, LY6H, MAF1, MAP2K6, MAPK15, MED10, MINPP1, MROH2B, MYH14, NAA11, NAT1, NINJ2, NLN, NPR3, NPY2R, OPTN, OSBPL3, OSMR, PAAF1, PARP8, PCSK5, PDE4B, PDHA2, PHF20L1, PINX1, PLCXD3, PLEKHA5, PLPP4, PNMA2, PPEF2, PRKCA, PRLR, PSMB2, PTGER4, PTK2, PTK2B, RAI14, RANBP3L, RASEF, RECK, RECQL4, RGS10, RGS7BP, RNF149, RRM2B, SERGEF, SERPINB8, SLC16A9, SLC1A3, SLC24A2, SLC39A11, SLC39A12, SLC39A14, SLC6A9, SMARCA2, SMYD3, SNAP91, SPATA18, SPRY2, SSBP2, ST3GAL1, SVIL, TBC1D8, TBX15, TG, TMEM215, TMPRSS11F, TRAPPC9, TSC22D1, TSPAN2, UGT2A3, UHRF1, UNC5B, VIT, VPS28, WDR11, WDR70, YTHDF3, ZBTB11, ZDHHC21, ZEB1, ZFAT, ZIC1, ZNF341, ZNF622, ZPLD1

Column: 1471-2156-13-21-S3.XLS-Fat_Yield_Sires_SSR-Nearest_Gene
Genes (158): ABCB11, ACOT12, ADAM11, ADAM19, ADGRL3, ADGRL4, AGMO, AGO2, ALCAM, ANO10, ARHGEF16, ARL5B, ASIC2, ASTN1, ATP2B2, C1QTNF3, C9, CACHD1, CACNA1E, CAPZA3, CAPZB, CDC42BPA, CDH6, CDHR2, CHCHD3, CHD1, CHRAC1, CHST1, CLK4, COL22A1, CPS1, CSMD2, DENND3, DGAT1, DISC1, DUSP3, EDIL3, EEF1D, EEIG1, EPHA4, EPS8, ESRRB, EYA4, FAM114A1, FCRL3, FCRLA, FGGY, FRYL, FTSJ3, FYB1, GBA3, GHR, GLRA1, GML, GNG2, GPC6, HOPX, HPGDS, HSPB3, IGFBP7, KCNH8, KCNN2, KHDRBS3, KLHL2, LIFR, LPP, LY6E, LY6H, LYPD2, MACROH2A1, MAF1, MALT1, MAP2K6, MAPK15, MARK2, MEIS2, MITF, MMS22L, MPP2, MS4A10, MTX2, MUC12, MYO3B, NELFCD, NEUROD1, NEUROG1, NIPBL, NLK, NMUR2, NNT, NOS1AP, NPY2R, NSUN7, NUP35, NUP54, OSMR, OXCT1, PAPPA2, POLR2B, PPEF2, PPFIA2, PPP2R2B, PRKCE, PRKRIP1, PTGER4, PTK2, PUM1, RANBP3L, RECQL4, RELL2, RER1, REST, RPF2, RPL22L1, RYR2, SAMSN1, SASH1, SATB1, SCARB2, SCGB2A2, SEMA6A, SETD4, SGK1, SLA, SLC25A12, SLC25A16, SLC25A48, SLC6A9, SMARCA2, SNX7, SORCS3, SOST, SOX6, SPHKAP, SPOCK1, SSBP2, ST8SIA4, STMN4, SYNE1, SYNM, SYNPR, TERT, TFPI2, TLR5, TNFAIP3, TRAPPC9, UBR4, UPK3BL1, UTP25, VDAC1, VIPR1, VIRMA, VPS13D, VPS28, YIPF4, ZC3H12A, ZNF608, ZPLD1

Column: 1471-2156-13-21-S3.XLS-Protein_Yield_Sires_SSR-Nearest_Gene
Genes (188): ADAM19, ADAMTS12, ADD2, ADGRL4, AJAP1, ALB, ALCAM, ALG5, ANO10, ANO2, ANXA1, APTX, ARFIP1, ARG1, ARHGAP21, ASIC2, ATG10, ATP12A, BFSP1, BMP2, BPTF, BRD3, C9, CACNA2D1, CACNG5, CCDC85C, CCND1, CD37, CDC42BPA, CDH6, CDK8, CDKAL1, CDKN3, CEP112, CEP97, CETN3, CHCHD3, CLIC5, CLK4, COL11A1, COL22A1, COX7C, CRISPLD2, CSMD2, CTNND2, CYFIP2, CYP26B1, DAB1, DACH1, DIS3L2, DNAH5, EDIL3, EFNA5, ELP3, EPHA4, ETV6, EXPH5, EYA4, FAM13C, FAT4, FCGRT, FCHSD2, FCRL3, FER1L6, FERMT1, FKBP4, FRMD5, FRYL, FYB1, GABARAPL1, GABRA1, GALNT1, GFRA1, GHR, GLP2R, GLRA1, GML, GPCPD1, GRAMD2B, GRIN2A, GSDMC, HADH, HDDC2, HSPB3, IGFBP7, IMPG2, ITGA9, JAG1, KCNJ16, KCNMA1, KLF6, KLHL2, LIFR, LRRC7, MANEA, MAP2K6, MED10, MEF2A, MICU2, MINPP1, MLEC, MS4A10, MTA3, MTSS1, MX2, NAT1, NEK7, NIPBL, NMUR2, NNT, NPR3, NPY2R, NUP54, OSMR, OXCT1, PARP4, PCSK5, PDE3A, PGA5, PHAX, PIK3CG, PINX1, PLCXD3, PNMA2, POLR2B, PPARA, PPEF2, PPP2R2A, PRKCA, PRKCE, PSMB2, PSMF1, PSPC1, PTGFRN, PTK2B, PTPRN2, QPCT, RAI14, RANBP3L, RASEF, RCHY1, RECQL4, REEP3, RGS7BP, RHOQ, RNF149, RNF44, RPL13A, RYR2, SATB1, SCGB2A2, SESN2, SLC24A2, SLC25A12, SLC39A12, SLC39A14, SLC6A9, SNAP91, SOX6, SPRY2, SVIL, SYNM, TAF8, TBX18, TERT, TLE4, TLL1, TMEM215, TMTC2, TNFAIP3, TRIM2, TTC23, UNC5B, UNC5D, UTP25, VIT, VPS13D, WDR11, WDR76, WDR81, WNT7B, ZDHHC21, ZFAT, ZIC1, ZNF341, ZNF608, ZNF638, ZPLD1

Column: 1471-2156-13-21-S3.XLS-Fat_Percentage_Sires_SSR-Nearest_Gene
Genes (71): ACHE, ADAM11, ADARB2, ADCY8, AGO2, ARHGAP39, ARNT2, ASAP1, C1QTNF3, C6, C7, CHRAC1, COL22A1, COL3A1, CYTH1, DENND3, DERL1, DGAT1, DNAAF11, EEF1D, EFR3A, EGFLAM, EPS8, FCHSD2, FTSJ1, GHR, GJC1, GML, HIPK3, INSRR, ISL1, KCNMA1, KCNQ3, KHDRBS3, KRT40, LIFR, LMO3, LY6E, LY6H, LYPD2, MAF1, MAPK15, MGST1, MPP2, MRPS30, MYSM1, NIPBL, NNT, OPLAH, PAAF1, PHF20L1, PLEKHA5, PPY, PRLR, PRRG4, PTGER4, PTK2, RECQL4, SLA, SLC1A3, SLC24A2, ST3GAL1, STK24, STRAP, SWT1, TG, TRAPPC9, VPS28, WDR37, WDR70, ZFAT

Column: 1471-2156-13-21-S3.XLS-Protein_Percentage_Sires_SSR-Nearest_Gene
Genes (95): ADAMTSL1, ADARB2, ADGRL3, AFP, AGO2, ALB, AREG, ASIC2, C1QTNF3, C6, C7, C9, CCL3, CDH10, CDH8, CENPC, COL22A1, CPXM1, CRIPT, CSN1S1, CYTH1, DCK, DENND3, DGAT1, DNAAF11, ECI2, EEF1G, EFR3A, EGFLAM, FAM149A, FCHSD2, FYB1, GHR, GMDS, GML, HOXB1, IGFBP7, ISL1, ITGB3, KHDRBS3, KRT40, KSR1, LIFR, LY6E, LYPD2, MAF1, MAPK15, MOCS2, MPP2, MROH2B, MRPS30, MYLK4, MYSM1, NAA11, NIPBL, NLN, NNT, NPR2, NPR3, OSMR, PAAF1, PAQR3, PARP8, PDGFRA, PHF20L1, PLEKHA5, PRLR, PTGER4, PTK2, RAB3C, RAD1, RAI14, RBFOX1, RECQL4, RETREG1, RICTOR, SKAP1, SLC1A3, SLC24A2, SLC38A9, SLC4A4, SORCS1, SORCS3, ST3GAL1, TECRL, TG, TMEM165, TMPRSS11F, TRAPPC9, TRIM68, TUBB2A, UGT2A3, VPS28, WDR70, ZNF622

Column: 1471-2156-13-21-S3.XLS-Fat_Yield_Bayesian-Nearest_Gene
Genes (7): ASL, DGAT1, EPS8, NOVA2, NUP42, OSMR, ZNF608

Column: 1471-2156-13-21-S3.XLS-Fat_Percentage_Bayesian-Nearest_Gene
Genes (12): A2M, DGAT1, EPS8, GHR, GINS4, GLRX5, MANEA, PLEKHA5, RPL34, SLC15A4, TLR3, UBE2E3

Column: 1471-2156-13-21-S3.XLS-Protein_Percentage_Bayesian-Nearest_Gene
Genes (7): CMIP, DGAT1, GHR, MBNL2, PARP8, PLEKHA5, SLC4A7

Column: 1471-2156-13-21-S3.XLS-Protein_Percentage_Bayesian-Genes_in_Haplotype_Block
Genes (6): CMIP, GHR, MBNL2, PARP8, PLEKHA5, SLC4A7

Column: 1471-2156-13-21-S3.XLS-Milk_Yield_Cows_SSR-Nearest_Gene
Genes (11): COL22A1, DGAT1, KHDRBS3, LY6H, MAF1, MAPK15, PTK2, TRAPPC9, UBL3, VPS28, ZFAT
